Paper: PMC12653435
Gene lists read by software from the paper's tables and supplementary files (Rummagene). Names were converted to human gene symbols, whatever the organism studied; row order is not kept.

Column: ijms-26-11212.nxml-Table_1-Gene_Symbol
Genes (8): SPARC, MMP9, MMP2, TIMP1, BMP2, SMAD5, MMP14, SMAD1
